Paper: PMC4532392
Gene lists read by software from the paper's tables and supplementary files (Rummagene). Names were converted to human gene symbols, whatever the organism studied; row order is not kept.

Column: v1.xml-Table_1-Unnamed_0
Genes (6): IGF1R, PDGFRA, MET, AXL, KIT, PDGFRB
